Gene lists read by software from the paper's tables and supplementary files (Rummagene). Names were converted to human gene symbols, whatever the organism studied; row order is not kept.

Genes (396): ABL1 ABL2 ABRAXAS1 ACVR1 ACVR1B ADGRA2 AGO2 AKT1 AKT2 AKT3 ALK ALOX12B AMER1 ANKRD11 APC AR ARAF ARFRP1 ARID1A ARID1B ARID2 ARID5B ASXL1 ASXL2 ATM ATR ATRX AURKA AURKB AXIN1 AXIN2 AXL B2M BABAM1 BAP1 BARD1 BBC3 BCL10 BCL2 BCL2L1 BCL2L11 BCL2L2 BCL6 BCOR BCORL1 BCR BIRC3 BLM BMPR1A BORCS8-MEF2B BRAF BRCA1 BRCA2 BRD4 BRIP1 BTG1 BTK CALR CARD11 CARM1 CASP8 CBFB CBL CCND1 CCND2 CCND3 CCNE1 CCNQ CD274 CD276 CD79A CD79B CDC42 CDC73 CDH1 CDK12 CDK4 CDK6 CDK8 CDKN1A CDKN1B CDKN2A CDKN2B CDKN2C CEBPA CENPA CFTR CHD2 CHD4 CHEK1 CHEK2 CIC CREBBP CRKL CRLF2 CSDE1 CSF1R CSF3R CTCF CTLA4 CTNNA1 CTNNB1 CUL3 CXCR4 CYLD CYP2D6 CYSLTR2 DAXX DCUN1D1 DDR2 DICER1 DIS3 DNAJB1 DNMT1 DNMT3A DNMT3B DOT1L DROSHA DUSP4 E2F3 EED EGFL7 EGFR EIF1AX EIF4A2 EIF4E ELF3 EMSY ENG EP300 EPAS1 EPCAM EPHA3 EPHA5 EPHA7 EPHB1 ERBB2 ERBB3 ERBB4 ERCC2 ERCC3 ERCC4 ERCC5 ERF ERG ERRFI1 ESR1 ETV1 ETV4 ETV5 ETV6 EWSR1 EZH1 EZH2 FANCA FANCB FANCC FANCD2 FANCE FANCF FANCG FANCL FAS FAT1 FBXW7 FGF10 FGF14 FGF19 FGF23 FGF3 FGF4 FGF6 FGFR1 FGFR2 FGFR3 FGFR4 FH FLCN FLT1 FLT3 FLT4 FOXA1 FOXL2 FOXO1 FOXP1 FRS2 FUBP1 FYN GABRA6 GALNT12 GATA1 GATA2 GATA3 GATA4 GATA6 GEN1 GID4 GLI1 GNA11 GNA13 GNAQ GNAS GPS2 GREM1 GRIN2A GRM3 GSK3B H1-2 H2BC5 H3-3A H3-3B H3-4 H3-5 H3C1 H3C10 H3C11 H3C12 H3C13 H3C14 H3C15 H3C2 H3C3 H3C4 H3C6 H3C7 H3C8 HFE HGF HLA-A HLA-B HNF1A HOXB13 HRAS HSD3B1 HSP90AA1 ICOSLG ID3 IDH1 IDH2 IFNGR1 IGF1 IGF1R IGF2 IKBKE IKZF1 IL10 IL7R INHA INHBA INPP4A INPP4B INPPL1 INSR IRF2 IRF4 IRS1 IRS2 JAK1 JAK2 JAK3 JUN KAT6A KDM5A KDM5C KDM6A KDR KEAP1 KEL KIT KLF4 KLHL6 KMT2A KMT2B KMT2C KMT2D KMT5A KNSTRN KRAS LATS1 LATS2 LMO1 LRP1B LYN LZTR1 MAGI2 MALT1 MAP2K1 MAP2K2 MAP2K4 MAP3K1 MAP3K13 MAP3K14 MAPK1 MAPK3 MAPKAP1 MAX MCL1 MDC1 MDH2 MDM2 MDM4 MED12 MEF2B MEN1 MET MGA MITF MLH1 MPL MRE11 MSH2 MSH3 MSH6 MSI1 MSI2 MST1 MST1R MTOR MUTYH MYB MYC MYCL MYCN MYD88 MYOD1 NBN NCOA3 NCOR1 NEGR1 NF1 NF2 NFE2L2 NFKBIA NKX2-1 NKX3-1 NOTCH1 NOTCH2 NOTCH3 NOTCH4 NPM1 NRAS NSD1 NTHL1 NTRK1 NTRK2 NTRK3 NUF2 NUP93 NUTM1 PAK1 PAK3 PAK6 PALB2 PALLD PARP1 PAX5 PAX8 PBRM1 PDCD1 PDCD1LG2 PDGFRA PDGFRB PDK1 PDPK1 PGR PHOX2B PIK3C2B PIK3C2G PIK3C3 PIK3CA PIK3CB PIK3CD PIK3CG PIK3R1 PIK3R2 PIK3R3 PIM1 PLCG2 PLK2 PMAIP1 PMS1 PMS2 PNRC1 POLD1 POLE PPARG PPM1D PPP2R1A PPP4R2 PPP6C PRDM1 PRDM14 PREX2 PRKAR1A PRKN TENT5C
Column: DataSheet_1.docx-0-Genes
Caption: who underwent NGS with a targeted exon capture–based assay of 808 cancer-associated genes ( **Supplementary Table S1**)  Click here for additional data file

Genes (396): ABCB1 ABCC9 ADAMTS12 ADGRG4 AMOT ANK2 APCDD1 APOB ASB18 ASTN1 ASTN2 ASXL3 ATIC BACH1 BRINP3 C6orf118 C8orf34 CA10 CARS1 CASP7 CCDC6 CCN6 CD74 CDA CDH10 CDH12 CDH18 CDH9 CDK5RAP2 CEP43 CHST3 CHUK CLIP1 CLTC CNTNAP2 CNTNAP5 COL22A1 COP1 CRBN CSMD3 CTNNA2 CUL4A CUL4B CYP17A1 CYP19A1 CYP1A1 CYP1B1 CYP2C8 CYP2E1 CYP3A4 CYP3A5 CYP4B1 DCAF12L1 DCAF12L2 DCAF4L2 DCK DCTN1 DMD DPYD DYNC2H1 EGF ELOC EML4 EPHA2 ERC1 ERCC1 ERICH3 EZR F3 FAM135B FANCI FANCM FAT3 FBN2 FBXL7 FDPS FES FGD1 FGF12 FGF7 FIP1L1 FN1 FRK FRYL GABRA2 GALNT14 GOLGA5 GOPC GPR158 GRID1 GRIK3 GRM8 GSTA1 GSTP1 HAPLN1 HCN1 HDAC9 HIP1 HOOK3 HTR1A IFNL3 IFNL4 IGFL3 IMPDH2 IQCJ KCNA4 KCND2 KCNJ3 KCNT2 KIF2B KIF5B KLC1 KLHL1 KMT2C KTN1 LPL LRFN5 LRIG3 LRRC4C LRRIQ3 LRRK2 LRRTM4 LTK MAP3K5 MARCHF1 MKRN3 MS4A3 MSN MTHFR MTR MTRR MYO5A NAT2 NAV3 NCAM1 NCOA4 NLRP3 NLRP5 NOS3 NQO1 NSD2 NSD3 NTM NUDT15 PAK5 PAPPA2 PARP2 PARP3 PARP4 PCDH10 PCDH17 PCM1 PDHA2 PDYN PDZRN3 PLPPR4 PML POLDIP2 POM121L12 PPARD PPFIBP1 PRIM2 PRKACA PRKCI PRKD1 PRKDC PRSS1 PRSS8 PTCH1 PTEN PTP4A1 PTPN11 PTPRD PTPRS PTPRT PWWP2A PXDNL QKI RAB35 RAC1 RAC2 RAD21 RAD50 RAD51 RAD51B RAD51C RAD51D RAD52 RAD54L RAF1 RANBP2 RARA RASA1 RB1 RBM10 RECQL RECQL4 REG3A REL RET RHBDF2 RHEB RHOA RICTOR RINT1 RIT1 RNF43 ROCK1 ROS1 RP1L1 RPA1 RPL11 RPL13 RPL35A RPL5 RPS10 RPS17 RPS19 RPS24 RPS26 RPS6KA4 RPS6KB2 RPS7 RPTOR RRAGC RRAS RRAS2 RRM1 RRM2 RRM2B RTEL1 RUNX1 RUNX1T1 RXRA RYBP RYR2 SALL1 SDC4 SDHA SDHAF2 SDHB SDHC SDHD SEC31A SEMA3C SESN1 SESN2 SESN3 SETBP1 SETD2 SF3B1 SH2B3 SH2D1A SHOC2 SHQ1 SHTN1 SLC14A2 SLC19A1 SLC22A12 SLC34A2 SLC45A2 SLC8A1 SLCO1B1 SLCO1B3 SLIT2 SLIT3 SLITRK1 SLITRK2 SLITRK3 SLX4 SMAD2 SMAD3 SMAD4 SMARCA4 SMARCB1 SMARCD1 SMO SMYD3 SNCAIP SOCS1 SOD2 SOS1 SOX10 SOX17 SOX2 SOX9 SPEN SPG7 SPHKAP SPINK1 SPOP SPRED1 SPTA1 SQSTM1 SRC SRSF2 ST6GAL2 STAG2 STAT3 STAT4 STAT5A STAT5B STK11 STK40 STRN SUFU SULT2B1 SUZ12 SYK TAF1 TAP1 TAP2 TBX3 TCF3 TCF7L2 TEK TEKT4 TERT TET1 TET2 TFG TG TGFBR1 TGFBR2 TGFBR3 TIPARP TLR4 TMEM127 TMPRSS2 TNFAIP3 TNFRSF14 TNN TNR TOP1 TOP2A TP53 TP53BP1 TP63 TPM3 TPM4 TPMT TRAF2 TRAF7 TRIM24 TRIM27 TRIM33 TRIM58 TRPC5 TRRAP TSC1 TSC2 TSHR TSHZ3 TUBB1 TYK2 TYMS U2AF1 UGT1A1 UGT1A8 UMPS UPF1 VCL VEGFA VHL VTCN1 WDCP WHR1 WRN WT1 WWTR1 XIAP XIRP2 XPC XPO1 XRCC1 XRCC2 XRCC3 YAP1 YES1 ZAN ZBTB2 ZCCHC8 ZFHX3 ZFHX4 ZIC1 ZIC4 ZIM2 ZNF217 ZNF423 ZNF521 ZNF536 ZNF703 ZNF804A ZNF804B ZNF831 ZRSR2
Column: DataSheet_1.docx-0-Genes_1
Caption: who underwent NGS with a targeted exon capture–based assay of 808 cancer-associated genes ( **Supplementary Table S1**)  Click here for additional data file

Genes (25): ATM ATR BAP1 BLM BRCA1 BRCA2 CHEK2 DICER1 FANCA FH FLCN MRE11 NBN NF2 NOTCH3 PBRM1 PPM1D PTCH1 RECQL4 SLX4 TP53 TSC1 TSC2 TSHR VHL
Column: DataSheet_1.docx-1-Gene
Caption: who underwent NGS with a targeted exon capture–based assay of 808 cancer-associated genes ( **Supplementary Table S1**)  Click here for additional data file

Genes (10): ARID1A BAP1 GNAQ INPPL1 KMT2C KMT2D PBRM1 SETD2 VHL ZFHX3
Column: DataSheet_1.docx-3-Gene
Caption: who underwent NGS with a targeted exon capture–based assay of 808 cancer-associated genes ( **Supplementary Table S1**)  Click here for additional data file

Paper: PMC8675086
